Gene lists read by software from the paper's tables and supplementary files (Rummagene). Names were converted to human gene symbols, whatever the organism studied; row order is not kept.

Genes (9): CASP3, CASP7, MAP2K7, MAPK1, MAPK3, MGMT, SGPL1, SPHK1, SPHK2
Column: ijms-25-00130.nxml--Antibody
Caption: milk solution and incubated separately with the indicated primary antibodies, overnight at 4 °C (**Table 2**)  List of specific antibodies used for IF and WB, with relative supplier and concentration testedβ-actinRASMEKERK-1ERK-2CASP3CASP7SPHK1SPHK2SGPL1MGMT

Paper: PMC10779390
